Paper: PMC11543421 (part 2 of 3)
Gene lists read by software from the paper's tables and supplementary files (Rummagene). Names were converted to human gene symbols, whatever the organism studied; row order is not kept.

Column: DataSheet1.xlsx-infMons_-_H_v_C-Feature_ID
Genes (961): A2M, AATF, ABAT, ABCA5, ABCA8, ABCC11, ABHD11, ABHD15, ABHD17B, ABL2, ABTB3, ACAD9, ACE, ACOT9, ACP2, ACTMAP, ACTR8, ADAMTS2, ADAMTS7, ADAP1, ADARB1, ADGRE1, ADGRL4, ADIPOR1, AFG3L2, AGTRAP, AHCY, AHRR, AIF1, AKAP19, AKAP8, AKNA, ALAD, ALDH1A2, ALDH7A1, ALDOA, ALKBH7, AMOTL1, AMPD3, ANAPC16, ANAPC4, ANKRD30BL, ANKZF1, ANXA6, AOAH, AOC3, AP4S1, APBB3, APOBEC3C, APOLD1, APTX, ARGLU1, ARHGAP4, ARHGDIB, ARL15, ARLN, ARMCX1, ARMCX3, ARSB, ASB15, ASB18, ASS1, ASTN1, ASTN2, ATP5F1C, ATP5ME, ATXN7L3B, B4GALT1, BAIAP2L2, BCAP31, BCL2, BEGAIN, BICRAL, BIRC6, BMERB1, BOP1, BRAT1, BRINP2, BRK1, BTAF1, BTF3, BTN2A1, BZW2, C19orf38, C1QA, C1QB, C1QC, C1S, C1orf162, C3orf70, C4BPA, C7, C9, C9orf40, CADM2, CALM1, CAMSAP2, CAND1, CAPNS1, CAPS, CARD16, CARD18, CASKIN2, CBFA2T3, CBLL1, CCAR1, CCDC152, CCDC57, CCDC66, CCDC71L, CCDC85C, CCDC86, CCDC88B, CD209, CD24, CD300A, CD300LB, CD36, CD48, CD52, CD55, CD80, CD8B2, CD93, CDC37L1, CDC50B, CDH1, CDK11A, CDK11B, CDK14, CDS2, CELF2, CENATAC, CENPH, CENPT, CEP170B, CEP57L1, CEP95, CFAP126, CHCHD2, CHEK2, CHMP2A, CHMP5, CHRNA10, CILP, CIMAP1B, CIROZ, CITED4, CKMT2, CLDN3, CLDN5, CLEC3B, CLMN, CLTB, CNBD1, CNEP1R1, CNIH1, CNN2, CNPY3, CNRIP1, COG3, COL13A1, COL1A1, COL1A2, COL8A1, COL9A2, COLEC12, COMMD7, COPS7B, COPS9, COPZ1, COQ10A, CORO1A, COTL1, CPLANE1, CPNE4, CPNE8, CPPED1, CPSF2, CPVL, CRABP2, CROT, CRTAM, CSF3, CSF3R, CSNK1A1, CSTA, CSTF3, CTNNBL1, CTTNBP2NL, CUEDC2, CUL5, CUX1, CXCL10, CXCL3, CXCL5, CXCL8, CYLD, CYRIB, CYTL1, DAB2IP, DCAF6, DCAF8, DCAKD, DCXR, DDIT4, DDRGK1, DDX11, DDX27, DDX41, DDX46, DDX6, DENND6A, DESI1, DHFR, DHX33, DISC1, DLGAP4, DLX5, DNAJA1, DNAJC4, DNAJC7, DOK6, DPY19L2, DSC2, DTNA, DUSP1, DUSP12, DYM, DYRK2, DZANK1, E2F4, EBF1, ECSCR, EDARADD, EDEM1, EDEM2, EDRF1, EED, EEF1B2, EFNB2, EGFL7, EGLN1, EIF2A, EIF2AK1, EIF2S3, EIF3F, EIF3K, ELAPOR1, ELF3, ELOF1, ELP5, EMC10, EML3, ENDOG, ENTPD1, ENTREP1, EPAS1, EPHB3, EPSTI1, ERAP2, ERICH1, ERRFI1, ESR1, ETF1, EVC, EVI2B, EVI5, EVL, EYA2, EYS, F2RL3, FAAP100, FABP5, FAM107A, FAM114A2, FAM133A, FAM199X, FAM20C, FAM25G, FAM78A, FANCM, FBLN1, FBXO32, FCGBP, FCGR1A, FCN1, FCRLB, FGD2, FIGN, FILIP1L, FKTN, FLII, FLVCR1, FLVCR2, FMNL1, FNTA, FOLR2, FOS, FOXO1, FOXO4, FPGS, FPR1, FRAT2, FREM2, FREM3, FRMD4B, FRMD8, FRYL, FXYD6, FYB1, FYRD1, G3BP2, GABRA1, GADD45GIP1, GALNT6, GALT, GATD3, GBA2, GDAP1, GDNF, GDPD4, GEMIN5, GFUS, GGA2, GK5, GLIPR1, GNAI3, GNS, GON7, GORASP1, GPATCH3, GPNMB, GPR108, GPR155, GPRIN3, GRIA4, GRIN3A, GRIP1, GRK3, GSK3B, GSN, GSTK1, GTF2H1, GULP1, GYS1, H2BC11, H2BC21, H3-5, HARS1, HAUS1, HCAR2, HDAC10, HDAC2, HDAC4, HEATR4, HES1, HES4, HKDC1, HLA-F, HMGB2, HMGN2, HMGXB3, HNMT, HNRNPA1L3, HNRNPA2B1, HNRNPR, HNRNPUL2, HP, HRCT1, HSD17B10, HSPA1B, HSPA1L, HTATIP2, HTR2C, HYOU1, IARS1, IDE, IDS, IER2, IER5, IFITM1, IFNAR2, IFNGR2, IGSF6, IL17RA, IL2RA, IL6R, ILF3, ILK, INAFM2, ITGA4, ITGA5, ITGA7, ITGA9, ITGAE, ITGAL, ITGB8, ITSN2, JAGN1, JAM3, JAML, JUN, KANSL1, KAT2A, KAT6A, KATNAL2, KBTBD12, KCNAB2, KCNMB1, KCNQ5, KCNS3, KCTD8, KDM2A, KDM5C, KEL, KIF13A, KIF1B, KIF5B, KLF9, KLHDC3, KLHDC8B, KLHL26, KRABD5, KXD1, LAMB3, LAMTOR5, LAT2, LCN12, LDLRAD3, LENG8, LGALS4, LIFR, LILRA1, LIMCH1, LIMD2, LINC02210-CRHR1, LNX1, LONRF3, LOXL1, LOXL2, LPXN, LRG1, LRRC25, LRRC32, LRRC4C, LSP1, LST1, LTAP1, LY6E, LYG1, LYN, LYSMD2, LYST, LYVE1, MACROH2A1, MAD1L1, MAD2L2, MAGOH, MAML2, MAML3, MAN1A2, MANF, MAP2, MAP3K7CL, MAP4, MAP7, MAP7D1, MBD2, MBNL2, MCTP2, MDM4, MED16, MEFV, METTL15, METTL21A, METTL9, MFN1, MFSD11, MGAT4A, MIB2, MICAL3, MIEN1, MITF, MLF2, MMP12, MN1, MNDA, MOB2, MRPL18, MRPL20, MRPL22, MRPL37, MRPL40, MRPS10, MRPS15, MRPS6, MRPS7, MRRF, MS4A4E, MS4A8, MSH2, MTRF1L, MTX1, MUC5AC, MUC5B, MUSK, MYBPC1, MYD88, MYO7A, N4BP2L2, NAGLU, NAPA, NBEAL2, NBPF26, NCMAP, NDUFA5, NDUFA9, NDUFB10, NDUFS8, NDUFV1, NEMF, NFE2L3, NHP2, NID1, NINL, NLRC5, NME3, NMT2, NOD2, NOL4, NOSTRIN, NOTCH4, NPAS1, NSUN2, NUDC, NUPR1, OAZ2, OBSL1, OCLN, OLFM1, ORAI2, OTUB1, OXR1, PABIR3, PAG1, PAICS, PAK5, PALMD, PAN3, PARP2, PARP6, PARVG, PAX8, PCDH17, PCSK2, PDCD1LG2, PDCD2, PDPK1, PDZD2, PFKP, PGGHG, PGM5, PHF11, PHF2, PHF21B, PHIP, PHLDB1, PHLPP2, PIGR, PIGT, PIK3C2B, PITPNB, PITPNM1, PKP4, PLA2G2D, PLAAT4, PLAG1, PLCB1, PLCB4, PLCD4, PLD2, PLEKHA1, PLEKHA8, PLEKHG7, PLP2, PMFBP1, POC1A, POGLUT1, POLB, POLR1F, POM121C, POU2F2, POU6F1, PPAT, PPFIA2, PPP1R10, PPP1R14C, PPP1R35, PPP1R8, PPP2R1B, PPP4C, PPP4R3A, PRDM10, PRDM4, PRDM6, PRDX5, PRELID3A, PRIM1, PRKDC, PRMT2, PRMT3, PRP4K, PRR7, PRRG2, PRSS22, PRXL2A, PSMA1, PSMA2, PSMD9, PSME1, PSME2, PTPN12, PTPN18, PTPN21, PTPRC, PTPRZ1, PTRH1, PTX3, PWWP2A, PYCR2, PYGB, PYGL, PYURF, RAB4B, RABL3, RAC2, RAD21, RADIL, RAI1, RALYL, RANBP3, RAP2B, RASGRF2, RASSF5, RBM17, RBM27, RBMXL1, RBX1, RCBTB1, RCC1, REC8, REPIN1, REX1BD, RFTN2, RFX5, RGL1, RGS10, RGS18, RHBDD2, RHEX, RHOJ, RIT2, RNASE1, RNASEH2C, RNF121, RNF144A, RNF181, RNF25, RNF44, RNF7, RNFT1, RPL10, RPL11, RPL12, RPL23A, RPL28, RPL29, RPL30, RPL32, RPL34, RPL38, RPL7A, RPL7L1, RPL9, RPS11, RPS12, RPS13, RPS14, RPS18, RPS19, RPS20, RPS24, RPS27, RPS29, RRAS, RTN4RL1, RTRAF, RUSC1, RXRA, S100A4, S100A9, S100P, S1PR1, SAA1, SAMD4B, SAMHD1, SAP30, SASH3, SAT1, SAT2, SAXO2, SCGB2A1, SCN7A, SCNN1B, SCP2, SDHB, SEC61A1, SELENOP, SELL, SEMA4D, SERF2, SERINC2, SERP1, SERPINI1, SETD5, SF3A2, SF3B1, SFMBT1, SFRP4, SFSWAP, SFT2D1, SGMS1, SH3D19, SH3KBP1, SH3PXD2A, SH3RF2, SHMT2, SIGLEC10, SIGLEC14, SIGLEC9, SIRPB1, SKA1, SKIC2, SLC12A9, SLC1A5, SLC25A26, SLC25A3, SLC25A34, SLC29A2, SLC2A14, SLC35F1, SLC35F4, SLC48A1, SLC7A7, SLC7A8, SLC8A3, SLC9B2, SLF1, SLF2, SLFN11, SLIT2, SLX4IP, SMARCA5, SMARCD3, SMC6, SMG7, SMO, SMURF1, SNAP29, SNAPC4, SNED1, SNRPA, SNRPD2, SNTA1, SNX11, SNX30, SOCS3, SOCS4, SOCS6, SORCS2, SORD, SOX4, SP110, SPAG1, SPAG16, SPAG5, SPARCL1, SPATA2L, SPIDR, SPINK9, SPOP, SPOPL, SPP1, SPTLC2, SPTSSA, SRP19, SRP72, SRRM2, SRSF2, SS18L2, SSH1, SSU72, ST18, ST6GALNAC5, STAC2, STAM, STARD13, STARD3, STK17B, STK4, STMP1, STON1-GTF2A1L, STRAP, STX4, STXBP2, SUB1, SUDS3, SUGP2, SURF4, SYF2, SYMPK, SYN3, SYNDIG1, SYNGAP1, SYNJ2, SYT3, TADA3, TAF1D, TAF6, TAFA5, TBC1D7, TBCC, TBL1Y, TBX2, TCTN1, TDRD10, TDRD3, TENT4A, TES, TET3, TFE3, TFRC, TGFB2, THOC3, TIAL1, TJP3, TLR1, TLR7, TMEM101, TMEM164, TMEM204, TMEM205, TMEM214, TMEM217, TMEM230, TMEM233, TMEM258, TMEM259, TMEM37, TMEM52B, TMUB2, TNFRSF10A, TNFSF14, TNFSF8, TNR, TNRC6B, TNS3, TOMM22, TPM1, TPTE2, TRA2A, TRABD, TRAIP, TRAPPC1, TRIM24, TRIM28, TRIM35, TRPT1, TRPV4, TTN, TUBG1, TUFM, TVP23B, TWIST2, TXNIP, TYR, UBE2G2, UBE2V2, UBQLN1, UBXN11, UBXN2B, UFL1, ULK2, UMAD1, UNC5D, UQCRH, USP21, USP33, USP7, UTP6, UVSSA, VAPA, VARS1, VAV3, VCAN, VMP1, VPS52, VPS72, VPS9D1, WASF3, WASHC5, WDPCP, WDR13, WFDC2, WNT5B, WWP1, XKR4, XPNPEP3, XPR1, XRCC6, XRN2, YDJC, YIF1A, YIPF1, ZBED5, ZBTB38, ZBTB39, ZBTB7B, ZC2HC1A, ZC2HC1C, ZC3H12B, ZDHHC20, ZDHHC7, ZEB2, ZFP36L1, ZMAT4, ZMYND19, ZNF160, ZNF277, ZNF280D, ZNF281, ZNF335, ZNF559-ZNF177, ZNF565, ZNF573, ZNF577, ZNF587B, ZNF639, ZNF665, ZNF680, ZNF696, ZNF717, ZNF75A, ZNF782, ZNF83, ZNF831, ZNF888, ZNF90, ZNHIT6, ZXDA

Column: DataSheet2.xlsx-Curated_Gene_Lists-AC_Vilani_2017_-_DC3_Top_50
Genes (49): ADAM15, ANXA1, AOAH, ASGR1, BST1, CD14, CD163, CD1D, CD36, CES1, CLEC10A, CREB5, CSF3R, CSTA, F13A1, FCER1A, FCN1, FPR1, HBEGF, HNMT, IL13RA1, IL1B, IL1RN, ITGA5, LAT2, LYZ, MGST1, MICAL2, MNDA, MPP7, MTMR11, NAIP, NFE2, NOD2, NR4A2, PID1, PLBD1, PTAFR, RAB3D, RETN, RNASE2, S100A12, S100A8, S100A9, SLC2A3, SMN1, STING1, TREM1, VCAN

Column: DataSheet2.xlsx-Curated_Gene_Lists-Pattern_Recognition_Receptors
Genes (34): AIM2, CD207, CD209, CLEC10A, CLEC12A, CLEC12B, CLEC1A, CLEC1B, CLEC4A, CLEC4E, CLEC4G, CLEC5A, CLEC6A, CLEC7A, CLEC9A, DHX58, IFIH1, LY75, MRC1, NLRP3, NOD1, NOD2, OLR1, RIGI, TLR1, TLR10, TLR2, TLR3, TLR4, TLR5, TLR6, TLR7, TLR8, TLR9

Column: DataSheet2.xlsx-Curated_Gene_Lists-GO_Inflammatory_Response
Genes (451): ABCC2, ABCF1, ACER3, ACKR1, ACKR2, ACOD1, ACVR1, ADAM8, ADCY1, ADCY8, ADGRE2, ADGRE5, ADM, ADORA1, ADORA2A, ADORA3, AFAP1L2, AGER, AGTR1, AGTR2, AHCY, AHSG, AIF1, AIM2, AIMP1, AKT1, ALOX15, ANXA1, AOC3, AP3B1, APCS, APOA2, APOL2, APOL3, ASS1, ATRN, AXL, AZU1, B4GALT1, BCL6, BDKRB1, BDKRB2, BLNK, BMP2, BMP6, BMPR1B, C3, C3AR1, C4A, C4B, C5, C5AR1, C5AR2, CALCA, CAMK1D, CAMK4, CARD18, CASP4, CCL1, CCL11, CCL13, CCL14, CCL15, CCL16, CCL17, CCL18, CCL19, CCL2, CCL20, CCL21, CCL22, CCL23, CCL24, CCL25, CCL26, CCL3, CCL3L1, CCL4, CCL5, CCL7, CCL8, CCR1, CCR2, CCR3, CCR4, CCR5, CCR7, CCRL2, CD14, CD163, CD180, CD40, CD40LG, CD44, CD5L, CD6, CD68, CD96, CDO1, CEBPB, CELA1, CERS6, CHI3L1, CHST1, CHST2, CHST4, CHUK, CIITA, CLEC7A, CMKLR1, CNR2, CRH, CRHBP, CRP, CSF1, CSF1R, CSRP3, CX3CL1, CXCL1, CXCL10, CXCL11, CXCL13, CXCL2, CXCL3, CXCL5, CXCL6, CXCL8, CXCL9, CXCR2, CXCR3, CXCR4, CXCR6, CYBA, CYBB, CYP26B1, CYSLTR1, DAB2IP, DHX9, DPEP1, ECM1, EIF2AK1, ELANE, ELF3, EPHA2, EPO, EXT1, F11R, F12, F2, F2R, F2RL1, F8, FCGR2B, FFAR3, FFAR4, FN1, FOLR2, FOS, FPR1, FPR2, FPR3, FUT7, GAL, GATA3, GBP5, GGT5, GJA1, GPER1, GPR32, GPR33, GPR68, GSDMD, HAMP, HAVCR2, HCK, HDAC4, HDAC5, HDAC9, HFE, HK1, HLA-DRB1, HMGB1, HMGB2, HNRNPA0, HP, HPR, HRH1, HRH4, HSPG2, HYAL1, HYAL3, ICAM1, IFI16, IFNA2, IFNG, IGFBP4, IKBKB, IKBKG, IL10RB, IL13, IL15, IL17A, IL17B, IL17C, IL17D, IL17F, IL17RA, IL17RC, IL17RE, IL18, IL18R1, IL18RAP, IL1A, IL1B, IL1R1, IL1RAP, IL1RN, IL20RB, IL22, IL23A, IL23R, IL25, IL27, IL2RA, IL31RA, IL34, IL36A, IL36B, IL36G, IL36R, IL36RN, IL37, IL38, IL4, IL5, IL5RA, IL6, IL6R, IL9, INS, IRAK2, IRF5, IRGM, ITCH, ITGAL, ITGB1, ITGB2, ITGB6, ITIH4, KDM6B, KIT, KLRG1, KNG1, KRT16, LACC1, LAT, LBP, LGALS9, LIAS, LIPA, LOXL3, LTB4R, LTB4R2, LXN, LY75, LY86, LY96, LYZ, MAP2K3, MAPKAPK2, MBL2, MEFV, MEP1B, MFHAS1, MGLL, MIF, MMP25, MRGPRX1, MS4A2, MSMP, NAIP, NCR3, NDST1, NFAM1, NFATC3, NFATC4, NFE2L2, NFKB1, NFKBID, NFKBIZ, NFX1, NLRC4, NLRP1, NLRP10, NLRP2, NLRP3, NLRP4, NLRP6, NLRP9, NOD1, NOS2, NOTCH1, NOTCH2, NOX1, NOX4, NR1H4, NRROS, NUPR1, ODAM, OGG1, OLR1, OPRM1, ORM1, ORM2, PARK7, PARP4, PF4, PF4V1, PIK3CD, PIK3CG, PJA2, PLA2G2A, PLA2G2D, PLA2G2E, PLA2G4B, PLA2G4C, PLAA, PLD3, PLD4, PLGRKT, PLP1, PLSCR1, PNMA1, POLB, PPBP, PRCP, PRDX5, PRKCQ, PRKCZ, PRKD1, PROK2, PSTPIP1, PTAFR, PTGDR, PTGER1, PTGER2, PTGER3, PTGER4, PTGES, PTGFR, PTGIR, PTGS1, PTGS2, PTX3, PXK, PYCARD, RAC1, RARRES2, RASGRP1, RBPJ, REG3A, REG3G, REL, RELA, RELB, RIPK1, RIPK2, RPS6KA4, RPS6KA5, S100A12, S100A8, S100A9, S1PR3, SAA1, SAA2, SAA4, SCG2, SCN9A, SCUBE1, SCYL1, SCYL3, SDC1, SELE, SELP, SEMA7A, SERPINA1, SERPINA3, SERPINC1, SERPINF2, SGMS1, SIGIRR, SIGLEC1, SLC11A1, SMAD1, SMPDL3B, SPHK1, SPP1, STAB1, STAT3, TAC1, TAC4, TACR1, TBK1, TBXA2R, TCIRG1, TFR2, TGFB1, THBS1, THEMIS2, TICAM1, TICAM2, TIRAP, TLR1, TLR10, TLR2, TLR3, TLR4, TLR5, TLR6, TLR7, TLR8, TLR9, TMIGD3, TNF, TNFAIP3, TNFAIP6, TNFRSF1A, TNFRSF1B, TNFRSF4, TNFSF4, TNIP1, TNIP2, TNIP3, TOLLIP, TPST1, TRAF3IP2, TREM1, TREM2, TRIL, TRPV1, TSPAN2, TUSC2, UCN, UGT1A1, VCAM1, VNN1, XCL1, XCL2, XCR1, ZC3H12A, ZNF580

Column: DataSheet2.xlsx-Curated_Gene_Lists-GO_Defense_Response
Genes (1157): ABCC2, ABCC9, ABCE1, ABCF1, ABCF3, ABI3, ACER3, ACKR1, ACKR2, ACOD1, ACP5, ACVR1, ADAM15, ADAM17, ADAM8, ADAMTS5, ADAR, ADARB1, ADCY1, ADCY8, ADCYAP1, ADGRB1, ADGRE2, ADGRE5, ADM, ADORA1, ADORA2A, ADORA2B, ADORA3, AFAP1L2, AGBL4, AGBL5, AGER, AGTR1, AGTR2, AHCY, AHSG, AICDA, AIF1, AIM2, AIMP1, AKAP1, AKAP8, AKIRIN2, AKT1, ALOX15, ALPK1, ALS2, ANG, ANKHD1, ANKRD17, ANXA1, ANXA3, AOC3, AP3B1, APCS, APOA2, APOA4, APOBEC1, APOBEC3A, APOBEC3B, APOBEC3C, APOBEC3D, APOBEC3F, APOBEC3G, APOBEC3H, APOL1, APOL2, APOL3, APP, AQP1, ARG1, ARG2, ARHGEF2, ARID5A, ARL8B, ARMC5, ASIC1, ASIC4, ASS1, ATAD3A, ATG7, ATP1A2, ATRN, AXL, AZU1, B2M, B4GALT1, BATF, BATF2, BCL10, BCL2, BCL2L1, BCL3, BCL6, BDKRB1, BDKRB2, BECN1, BLK, BLNK, BMP2, BMP6, BMPR1B, BNIP3, BNIP3L, BPI, BPIFA1, BPIFA2, BPIFB1, BPIFB3, BRINP1, BST2, BTK, C1QA, C1QB, C1QBP, C1QC, C1R, C1RL, C1S, C2, C3, C3AR1, C4A, C4B, C4BPA, C4BPB, C5, C5AR1, C5AR2, C6, C7, C8A, C8B, C8G, C9, CACTIN, CALCA, CAMK1D, CAMK4, CAMLG, CAMP, CAPZA1, CAPZA2, CARD18, CARD9, CASP1, CASP4, CCDC88B, CCL1, CCL11, CCL13, CCL14, CCL15, CCL16, CCL17, CCL18, CCL19, CCL2, CCL20, CCL21, CCL22, CCL23, CCL24, CCL25, CCL26, CCL3, CCL3L1, CCL4, CCL5, CCL7, CCL8, CCR1, CCR2, CCR3, CCR4, CCR5, CCR6, CCR7, CCR9, CCRL2, CD14, CD160, CD163, CD177, CD180, CD1D, CD207, CD209, CD244, CD300C, CD300E, CD300LB, CD36, CD4, CD40, CD40LG, CD44, CD46, CD48, CD55, CD5L, CD6, CD68, CD83, CD84, CD96, CDO1, CEBPB, CEBPE, CEBPG, CELA1, CERS6, CFB, CFD, CFH, CFHR1, CFHR2, CFHR5, CFI, CFP, CGAS, CHGA, CHI3L1, CHID1, CHST1, CHST2, CHST4, CHUK, CIITA, CLEC10A, CLEC1A, CLEC1B, CLEC2A, CLEC4A, CLEC4C, CLEC4D, CLEC4E, CLEC4M, CLEC5A, CLEC6A, CLEC7A, CLPB, CLU, CMKLR1, CNOT7, CNPY3, CNR2, COCH, COLEC10, COLEC11, COLEC12, CORO1A, COTL1, CR1, CR2, CRCP, CRH, CRHBP, CRISP3, CRP, CSF1, CSF1R, CSF3R, CSRP3, CST11, CST3, CTSG, CX3CL1, CX3CR1, CXCL1, CXCL10, CXCL11, CXCL12, CXCL13, CXCL2, CXCL3, CXCL5, CXCL6, CXCL8, CXCL9, CXCR2, CXCR3, CXCR4, CXCR6, CYBA, CYBB, CYBC1, CYLD, CYP26B1, CYSLTR1, DAB2IP, DAPK1, DCD, DCDC2, DCST1, DDIT4, DDX1, DDX17, DDX21, DDX3X, DDX60, DEFA1, DEFA3, DEFA4, DEFA5, DEFA6, DEFB1, DEFB104A, DEFB107A, DEFB108B, DEFB110, DEFB112, DEFB113, DEFB114, DEFB115, DEFB116, DEFB118, DEFB119, DEFB121, DEFB123, DEFB124, DEFB125, DEFB126, DEFB129, DEFB130A, DEFB130B, DEFB131A, DEFB131B, DEFB132, DEFB134, DEFB135, DEFB4A, DHX36, DHX58, DHX9, DLEC1, DMBT1, DNAJC3, DPEP1, DPP4, DRD4, DROSHA, DTX3L, DUOX1, DUOX2, ECM1, ECSIT, EIF2AK1, EIF2AK2, EIF2AK4, EIF4E, EIF4G1, ELANE, ELF3, ELF4, ELMOD2, EP300, EPHA2, EPO, EPPIN, EPX, EXOC1, EXOSC4, EXOSC5, EXT1, F11R, F12, F2, F2R, F2RL1, F8, FADD, FAM3A, FBXL20, FBXO9, FCER1G, FCGR2B, FCMR, FCN1, FCN2, FCN3, FER, FES, FFAR3, FFAR4, FGA, FGB, FGR, FLNA, FN1, FOLR2, FOS, FOSL1, FOXN1, FPR1, FPR2, FPR3, FRK, FUT7, FYN, G3BP1, G3BP2, GABRA5, GAL, GALP, GAPDH, GATA3, GBP1, GBP2, GBP3, GBP4, GBP5, GBP6, GBP7, GGT5, GJA1, GNLY, GPAM, GPER1, GPR32, GPR33, GPR68, GRM7, GSDMA, GSDMB, GSDMC, GSDMD, GZMB, GZMM, HAMP, HAVCR2, HCK, HDAC4, HDAC5, HDAC9, HERC5, HEXIM1, HFE, HK1, HLA-A, HLA-B, HLA-DRB1, HLA-E, HLA-G, HMGB1, HMGB2, HMGB3, HNRNPA0, HP, HPR, HRAS, HRG, HRH1, HRH4, HSF1, HSPG2, HTN1, HTN3, HTR1A, HTR2C, HYAL1, HYAL2, HYAL3, ICAM1, ICOSLG, IFI16, IFI27, IFI44L, IFI6, IFIH1, IFIT1, IFIT1B, IFIT2, IFIT3, IFIT5, IFITM1, IFITM2, IFITM3, IFNA1, IFNA10, IFNA14, IFNA17, IFNA2, IFNA21, IFNA4, IFNA5, IFNA6, IFNA7, IFNA8, IFNAR2, IFNB1, IFNE, IFNG, IFNGR2, IFNK, IFNL1, IFNL2, IFNL3, IFNLR1, IFNW1, IGFBP4, IGL, IGLL1, IGLL5, IKBKB, IKBKG, IL10, IL10RB, IL12A, IL12B, IL13, IL15, IL17A, IL17B, IL17C, IL17D, IL17F, IL17RA, IL17RB, IL17RC, IL17RE, IL18, IL18R1, IL18RAP, IL1A, IL1B, IL1R1, IL1RAP, IL1RN, IL20RB, IL21, IL22, IL22RA1, IL23A, IL23R, IL25, IL27, IL27RA, IL2RA, IL31RA, IL32, IL34, IL36A, IL36B, IL36G, IL36R, IL36RN, IL37, IL38, IL4, IL4R, IL5, IL5RA, IL6, IL6R, IL7R, IL9, ILF3, INAVA, INHBA, INHBB, INS, IPO7, IRAK1, IRAK2, IRAK4, IRF1, IRF2, IRF3, IRF4, IRF5, IRF7, IRF8, IRF9, IRGC, IRGM, ISG15, ISG20, ITCH, ITGAL, ITGAM, ITGAX, ITGB1, ITGB2, ITGB6, ITIH4, ITK, JAGN1, JAK3, JCHAIN, KCNJ8, KCNN4, KDM6B, KIF5B, KIR2DL4, KIR3DL1, KIR3DL2, KIT, KLF4, KLRC1, KLRC2, KLRC3, KLRD1, KLRG1, KLRK1, KNG1, KRT1, KRT16, KRT6A, LACC1, LACRT, LALBA, LAPTM5, LAT, LBP, LCE3A, LCK, LCN2, LEAP2, LGALS3, LGALS3BP, LGALS9, LGR4, LIAS, LILRA1, LILRA2, LILRA4, LILRA5, LILRB1, LILRB2, LILRB3, LILRB5, LIPA, LOC102723407, LOC102724971, LOXL3, LPO, LSP1, LTA, LTB4R, LTB4R2, LTF, LXN, LY75, LY86, LY9, LY96, LYAR, LYG1, LYG2, LYN, LYPD8, LYST, LYZ, LYZL4, LYZL6, MALT1, MAP2K3, MAP3K14, MAP3K5, MAP4K2, MAPK8IP2, MAPKAPK2, MARCO, MASP1, MASP2, MATR3, MAVS, MBL2, MCOLN2, MDK, MECP2, MEFV, MEP1B, METTL3, MFAP4, MFHAS1, MGLL, MICA, MICU1, MID2, MIF, MLKL, MMP25, MNDA, MORC1, MOV10, MPEG1, MPO, MR1, MRGPRX1, MS4A2, MSMP, MSRB1, MST1R, MX1, MX2, MYD88, N4BP1, NAIP, NCBP3, NCF1, NCF2, NCR1, NCR2, NCR3, NDST1, NDUFAF4, NEUROD2, NFAM1, NFATC3, NFATC4, NFE2L2, NFKB1, NFKBID, NFKBIZ, NFX1, NLRC4, NLRC5, NLRP1, NLRP10, NLRP2, NLRP2B, NLRP3, NLRP4, NLRP6, NLRP9, NLRX1, NOD1, NOD2, NONO, NOS2, NOTCH1, NOTCH2, NOX1, NOX3, NOX4, NPY2R, NR1H4, NR2E1, NRROS, NT5C3A, NUPR1, OAS1, OAS2, OAS3, OASL, ODAM, OGG1, OLR1, OPRK1, OPRM1, OPTN, OR2H2, ORM1, ORM2, OTUD4, OTULIN, P2RY11, PADI4, PARK7, PARP14, PARP4, PARP9, PCBP2, PDE12, PENK, PF4, PF4V1, PGLYRP1, PGLYRP2, PGLYRP3, PGLYRP4, PHB1, PHB2, PI3, PIK3CD, PIK3CG, PJA2, PLA2G10, PLA2G1B, PLA2G2A, PLA2G2D, PLA2G2E, PLA2G2F, PLA2G4B, PLA2G4C, PLA2G6, PLAA, PLAC8, PLCG2, PLD3, PLD4, PLEKHM2, PLGRKT, PLK5, PLP1, PLSCR1, PMAIP1, PML, PNMA1, POLB, POLR3A, POLR3B, POLR3C, POLR3D, POLR3E, POLR3F, POLR3G, POLR3H, POLR3K, PPARG, PPBP, PPP1R11, PPP1R14B, PPP6C, PQBP1, PRB3, PRCP, PRDM1, PRDX1, PRDX2, PRDX5, PRF1, PRG2, PRKCD, PRKCQ, PRKCZ, PRKD1, PRKDC, PROK2, PSG3, PSPC1, PSTPIP1, PTAFR, PTGDR, PTGER1, PTGER2, PTGER3, PTGER4, PTGES, PTGFR, PTGIR, PTGS1, PTGS2, PTK2, PTK2B, PTK6, PTPN6, PTPRC, PTX3, PXK, PYCARD, PYDC1, RAB14, RAB1A, RAB23, RAC1, RAET1E, RAET1G, RAG2, RARRES2, RASGRP1, RBM14, RBMS3, RBPJ, REG3A, REG3G, REL, RELA, RELB, RIGI, RIOK3, RIPK1, RIPK2, RIPK3, RNASE1, RNASE2, RNASE3, RNASE6, RNASE7, RNASE8, RNASEL, RNASET2, RNF135, RNF166, RNF187, RNF19B, RNF39, ROMO1, RPL30, RPL39, RPS19, RPS6KA4, RPS6KA5, RSAD2, RTP4, S100A12, S100A14, S100A7, S100A8, S100A9, S100B, S1PR3, SAA1, SAA2, SAA4, SAMHD1, SARM1, SCG2, SCN9A, SCNN1B, SCUBE1, SCYL1, SCYL3, SDC1, SDHAF4, SEC14L1, SEH1L, SELE, SELP, SEMA7A, SEMG1, SEMG2, SERINC3, SERINC5, SERPINA1, SERPINA3, SERPINC1, SERPINE1, SERPINF2, SERPING1, SETD2, SFPQ, SFTPD, SGMS1, SH2D1A, SH2D1B, SHC1, SIGIRR, SIGLEC1, SIGLEC10, SIGLEC14, SIGLEC15, SIRPB1, SIRT2, SKP2, SLA, SLAMF1, SLAMF6, SLAMF7, SLAMF8, SLC11A1, SLC15A2, SLC15A3, SLC15A4, SLC1A1, SLFN11, SLFN13, SLPI, SMAD1, SMPDL3B, SOCS6, SP140, SPAG11A, SPAG11B, SPHK1, SPI1, SPN, SPON2, SPP1, SRC, SRMS, SRPK1, SRPK2, SSC5D, STAB1, STAB2, STAT1, STAT2, STAT3, STAT4, STAT5A, STAT5B, STAT6, STATH, STMP1, STYK1, SUSD4, SYK, TAC1, TAC4, TACR1, TAP1, TARM1, TBK1, TBKBP1, TBXA2R, TCIRG1, TF, TFR2, TGFB1, THBS1, THEMIS2, TIAL1, TICAM1, TICAM2, TIFA, TIPE2, TIRAP, TKFC, TLR1, TLR10, TLR2, TLR3, TLR4, TLR5, TLR6, TLR7, TLR8, TLR9, TMEM106A, TMF1, TMIGD3, TNF, TNFAIP3, TNFAIP6, TNFRSF14, TNFRSF1A, TNFRSF1B, TNFRSF4, TNFSF4, TNFSF8, TNIP1, TNIP2, TNIP3, TNK1, TNK2, TOLLIP, TPSAB1, TPST1, TRAF3, TRAF3IP2, TRAT1, TREM1, TREM2, TREML1, TREML4, TRIL, TRIM10, TRIM11, TRIM13, TRIM14, TRIM15, TRIM17, TRIM21, TRIM22, TRIM23, TRIM25, TRIM26, TRIM27, TRIM28, TRIM29, TRIM31, TRIM32, TRIM34, TRIM35, TRIM38, TRIM39, TRIM4, TRIM40, TRIM43, TRIM43B, TRIM48, TRIM49, TRIM49B, TRIM49C, TRIM49D1, TRIM5, TRIM51, TRIM51G, TRIM52, TRIM56, TRIM58, TRIM59, TRIM6, TRIM60, TRIM61, TRIM62, TRIM64, TRIM64B, TRIM64C, TRIM68, TRIM75, TRIM77, TRIM8, TRIML1, TRIML2, TRPV1, TSPAN2, TSPAN32, TTC4, TTLL12, TUBB, TUBB4B, TUSC2, TYROBP, UCN, UGT1A1, ULBP1, ULBP2, ULBP3, UMOD, UNC13D, UNC93B1, USP14, USP46, VAMP8, VCAM1, VDAC1, VEZF1, VGF, VNN1, VSIG4, WAS, WFDC10A, WFDC10B, WFDC11, WFDC12, WFDC13, WFDC2, WFDC3, WFDC5, WFDC9, WRNIP1, XCL1, XCL2, XCR1, XRCC5, XRCC6, YES1, YTHDF2, ZAP70, ZBP1, ZBTB1, ZC3H12A, ZC3HAV1, ZCCHC3, ZDHHC1, ZDHHC11, ZG16, ZMYND11, ZNF148, ZNF175, ZNF580, ZNF683

Column: DataSheet2.xlsx-Curated_Gene_Lists-GO_Activation_of_complement_classical_pathway
Genes (28): C1QA, C1QB, C1QBP, C1QC, C1R, C1RL, C1S, C2, C3, C4BPA, C4BPB, C5, C6, C7, C8G, C9, CD46, CD55, CFI, CLU, CR1, CR2, IGLL1, LOC102723407, LOC102724971, MASP2, SERPING1, SUSD4

Column: DataSheet2.xlsx-Curated_Gene_Lists-GO_Positive_regulation_of_myeloid_leukocyte_migration
Genes (111): ADGRE2, ANXA1, AZU1, BSG, C5AR1, CALCA, CCL11, CCL13, CCL14, CCL16, CCL17, CCL18, CCL19, CCL2, CCL20, CCL21, CCL22, CCL23, CCL24, CCL25, CCL26, CCL3, CCL3L1, CCL4, CCL5, CCL7, CCL8, CCR2, CCR7, CD177, CD47, CHGA, CKLF, CSF3R, CX3CL1, CXADR, CXCL1, CXCL10, CXCL11, CXCL13, CXCL17, CXCL2, CXCL3, CXCL5, CXCL6, CXCL8, CXCL9, CXCR1, CXCR2, DPEP1, EDN1, EDN2, EDN3, EDNRB, FCER1G, FLT1, FOLR2, GBF1, GP2, HRH1, IL6, IL6R, IRAK4, ITGA1, ITGB2, JAGN1, JAM3, JAML, KIT, LGALS3, MCOLN2, MSMP, NCKAP1L, NUP85, P2RX4, P2RY12, PDE4B, PDGFB, PECAM1, PF4V1, PIK3CD, PIK3CG, PIKFYVE, PIP5K1C, PPIA, PPIB, PREX1, PTPRO, RAC1, ROR2, RPS19, S100A12, S100A8, S100A9, SAA1, SCG2, SFTPD, SIRPA, SRP54, STAT5B, SYK, TGFB2, TNFRSF11A, TNFSF11, TRIM55, UMODL1, VAV1, VAV3, WDR1, XCL1, XCL2

Column: DataSheet2.xlsx-Curated_Gene_Lists-GO_Antigen_Processing_and_Presentation
Genes (1133): ABCB9, ABCC2, ABCC9, ABCE1, ABCF1, ABCF3, ABI3, ACE, ACER3, ACKR1, ACKR2, ACOD1, ACP5, ACTR10, ACTR1A, ACTR1B, ACVR1, ADAM15, ADAM17, ADAM8, ADAMTS5, ADAR, ADARB1, ADCY1, ADCY8, ADCYAP1, ADM, ADORA1, ADORA3, AFAP1L2, AGBL4, AGBL5, AGER, AGTR1, AGTR2, AHCY, AHSG, AICDA, AIF1, AIM2, AIMP1, AKAP1, AKAP8, AKIRIN2, AKT1, ALOX15, ALPK1, ALS2, ANG, ANKHD1, ANKRD17, ANXA1, ANXA3, AOC3, AP1B1, AP1G1, AP1M1, AP1M2, AP1S1, AP1S2, AP1S3, AP2A1, AP2A2, AP2B1, AP2M1, AP2S1, AP3B1, AP3D1, APCS, APOBEC1, APOBEC3A, APOBEC3B, APOBEC3C, APOBEC3D, APOBEC3F, APOBEC3G, APOBEC3H, APP, AQP1, ARF1, ARG1, ARG2, ARHGEF2, ARID5A, ARL8B, ASS1, ATG5, ATG7, ATP1A2, ATRN, AXL, AZGP1, AZU1, B2M, B4GALT1, BATF, BATF2, BCAP31, BCL10, BCL2, BCL2L1, BCL3, BCL6, BDKRB1, BDKRB2, BECN1, BLK, BLNK, BMP2, BMP6, BMPR1B, BNIP3, BNIP3L, BPI, BPIFA1, BPIFA2, BPIFB1, BPIFB3, BRINP1, BST2, BTK, C1QA, C1QB, C1QBP, C1QC, C1R, C1RL, C1S, C3AR1, C4A, C4B, C4BPA, C4BPB, C5AR1, C5AR2, C8A, C8B, C8G, CACTIN, CALR, CAMK1D, CAMP, CANX, CAPZA1, CAPZA2, CAPZA3, CAPZB, CARD18, CARD9, CASP1, CASP4, CCDC88B, CCL1, CCL11, CCL13, CCL14, CCL15, CCL16, CCL17, CCL18, CCL19, CCL2, CCL20, CCL21, CCL22, CCL23, CCL24, CCL25, CCL26, CCL3, CCL3L1, CCL4, CCL5, CCL7, CCL8, CCR1, CCR2, CCR3, CCR4, CCR5, CCR6, CCR7, CCR9, CCRL2, CD14, CD1A, CD1B, CD1C, CD1D, CD1E, CD207, CD209, CD300C, CD300E, CD300LB, CD36, CD4, CD40, CD40LG, CD44, CD46, CD48, CD55, CD5L, CD6, CD68, CD74, CD83, CD84, CD8A, CD96, CDO1, CEBPB, CEBPE, CEBPG, CELA1, CENPE, CERS6, CFB, CFD, CFH, CFHR1, CFHR2, CFHR5, CFI, CFP, CGAS, CHGA, CHI3L1, CHID1, CHST1, CHST2, CHST4, CHUK, CIITA, CLEC1A, CLEC1B, CLEC2A, CLEC4A, CLEC4C, CLEC4D, CLEC4E, CLEC4M, CLEC5A, CLEC6A, CLEC7A, CLPB, CLTA, CLTC, CLU, CNOT7, CNPY3, CNR2, COCH, COLEC10, COLEC11, COLEC12, CORO1A, COTL1, CR1, CR2, CRCP, CRH, CRHBP, CRP, CSF1, CSF1R, CSF3R, CSRP3, CST11, CST3, CTSD, CTSE, CTSF, CTSG, CTSH, CTSL, CTSS, CTSV, CX3CL1, CX3CR1, CYBA, CYBB, CYLD, CYP26B1, DAB2IP, DAPK1, DCD, DCDC2, DCST1, DCTN1, DCTN2, DCTN3, DCTN4, DCTN5, DCTN6, DDIT4, DDX1, DDX17, DDX21, DDX3X, DDX60, DEFA1, DEFA3, DEFA4, DEFA5, DEFA6, DEFB1, DEFB104A, DEFB107A, DEFB108B, DEFB110, DEFB112, DEFB113, DEFB114, DEFB115, DEFB116, DEFB118, DEFB119, DEFB121, DEFB123, DEFB124, DEFB125, DEFB126, DEFB129, DEFB130A, DEFB130B, DEFB131A, DEFB131B, DEFB132, DEFB134, DEFB135, DEFB4A, DHX36, DHX58, DHX9, DLEC1, DNAJC3, DNM2, DPEP1, DPP4, DRD4, DROSHA, DTX3L, DUOX1, DUOX2, DYNC1H1, DYNC1I1, DYNC1I2, DYNC1LI1, DYNC1LI2, DYNLL1, DYNLL2, ECM1, EIF2AK1, EIF2AK2, EIF2AK4, EIF4E, EIF4G1, ELANE, ELF3, ELF4, ELMOD2, EP300, EPHA2, EPO, EPPIN, EPX, ERAP1, ERAP2, EXOC1, EXOSC4, EXOSC5, EXT1, F11R, F12, F2R, F2RL1, FADD, FAM3A, FBXO9, FCER1G, FCGR1A, FCGR2B, FCMR, FCN1, FCN2, FCN3, FER, FES, FFAR3, FFAR4, FGA, FGB, FGR, FLNA, FN1, FOLR2, FOS, FPR1, FPR2, FPR3, FRK, FUT7, FYN, GABRA5, GAL, GALP, GAPDH, GATA3, GBA1, GBP1, GBP2, GBP3, GBP4, GBP5, GBP6, GBP7, GGT5, GJA1, GNLY, GPAM, GPER1, GPR32, GPR33, GPR68, GRM7, GSDMA, GSDMB, GSDMC, GSDMD, GZMB, GZMM, HAMP, HAVCR2, HCK, HDAC4, HDAC5, HDAC9, HERC5, HEXIM1, HFE, HK1, HLA-A, HLA-B, HLA-C, HLA-DMA, HLA-DMB, HLA-DOA, HLA-DOB, HLA-DPA1, HLA-DPB1, HLA-DQA1, HLA-DQA2, HLA-DQB1, HLA-DQB2, HLA-DRA, HLA-DRB1, HLA-DRB5, HLA-E, HLA-F, HLA-G, HMGB1, HMGB2, HMGB3, HNRNPA0, HPR, HRAS, HRG, HRH1, HRH4, HSF1, HSPG2, HTN1, HTN3, ICAM1, ICOSLG, IDE, IFI16, IFI27, IFI30, IFI44L, IFI6, IFIH1, IFIT1, IFIT1B, IFIT2, IFIT3, IFIT5, IFITM1, IFITM3, IFNA1, IFNA10, IFNA14, IFNA17, IFNA2, IFNA21, IFNA4, IFNA5, IFNA6, IFNA7, IFNA8, IFNAR2, IFNB1, IFNE, IFNG, IFNGR2, IFNK, IFNL1, IFNL2, IFNL3, IFNW1, IGL, IGLL1, IGLL5, IKBKB, IKBKG, IL10, IL10RB, IL12A, IL12B, IL13, IL15, IL17A, IL17B, IL17C, IL17D, IL17F, IL18, IL18RAP, IL1A, IL1R1, IL21, IL22, IL22RA1, IL23A, IL23R, IL25, IL27, IL2RA, IL32, IL34, IL36A, IL36B, IL36G, IL37, IL4, IL4R, IL5, IL5RA, IL6, IL6R, IL7R, IL9, ILF3, INS, IPO7, IRAK1, IRAK2, IRAK4, IRF2, IRF3, IRF4, IRF5, IRF7, IRF8, IRF9, IRGC, IRGM, ISG15, ISG20, ITCH, ITGAL, ITGAM, ITGAV, ITGAX, ITGB1, ITGB2, ITGB5, ITGB6, ITIH4, ITK, JAGN1, JAK3, KCNJ8, KCNN4, KDM5D, KDM6B, KIF11, KIF15, KIF18A, KIF22, KIF23, KIF26A, KIF2A, KIF2B, KIF2C, KIF3A, KIF3B, KIF3C, KIF4A, KIF4B, KIF5A, KIF5B, KIFAP3, KIR2DL4, KIR3DL1, KIR3DL2, KIT, KLC1, KLC2, KLF4, KLRC1, KLRC2, KLRC3, KLRD1, KLRG1, KLRK1, KNG1, KRT1, LACC1, LACRT, LAG3, LALBA, LAPTM5, LAT, LBP, LCE3A, LCK, LCN2, LEAP2, LGALS3, LGALS3BP, LGALS9, LGMN, LGR4, LIAS, LILRA1, LILRA2, LILRA4, LILRA5, LILRB1, LILRB2, LILRB3, LILRB5, LIPA, LNPEP, LOC102723407, LOC102724971, LOXL3, LPO, LSP1, LTA, LTB4R, LTB4R2, LTF, LXN, LY75, LY86, LY9, LY96, LYAR, LYG1, LYG2, LYN, LYPD8, LYST, LYZ, LYZL4, LYZL6, MAP2K3, MAP3K14, MAP3K5, MAP4K2, MAPK8IP2, MAPKAPK2, MARCO, MASP1, MASP2, MATR3, MAVS, MBL2, MCOLN2, MDK, MECP2, MEFV, MEP1B, METTL3, MFAP4, MFSD6, MGLL, MICA, MICU1, MID2, MIF, MLKL, MMP25, MNDA, MORC1, MOV10, MPEG1, MPO, MR1, MRGPRX1, MS4A2, MSMP, MSRB1, MST1R, MX1, MX2, N4BP1, NAIP, NCBP3, NCF1, NCF2, NCF4, NCR1, NCR2, NCR3, NDST1, NDUFAF4, NEUROD2, NFAM1, NFATC3, NFATC4, NFE2L2, NFKB1, NFKBID, NFKBIZ, NFX1, NLRP10, NLRP2B, NOD1, NOD2, NONO, NOS2, NOTCH1, NOTCH2, NOX1, NOX3, NOX4, NPY2R, NR1H4, NR2E1, NRROS, NT5C3A, NUPR1, OAS1, OAS2, OAS3, OASL, ODAM, OGG1, OLR1, OPRK1, OPRM1, OPTN, OR2H2, ORM1, ORM2, OSBPL1A, OTUD4, OTULIN, P2RY11, PADI4, PARK7, PARP14, PARP4, PARP9, PCBP2, PDE12, PDIA3, PENK, PF4, PF4V1, PGLYRP1, PGLYRP2, PGLYRP3, PGLYRP4, PHB1, PHB2, PI3, PIK3CD, PIK3CG, PIKFYVE, PJA2, PLA2G10, PLA2G1B, PLA2G2A, PLA2G2D, PLA2G2E, PLA2G2F, PLA2G4B, PLA2G4C, PLA2G6, PLAA, PLAC8, PLCG2, PLD3, PLD4, PLEKHM2, PLGRKT, PLK5, PLP1, PLSCR1, PMAIP1, PML, PNMA1, POLB, POLR3A, POLR3B, POLR3C, POLR3D, POLR3E, POLR3F, POLR3G, POLR3H, POLR3K, PPARG, PPBP, PPP1R11, PSMA1, PSMA2, PSMA3, PSMA4, PSMA5, PSMA6, PSMA7, PSMA8, PSMB1, PSMB10, PSMB11, PSMB2, PSMB3, PSMB4, PSMB5, PSMB6, PSMB7, PSMB8, PSMB9, PSMC1, PSMC2, PSMC3, PSMC4, PSMC5, PSMC6, PSMD1, PSMD10, PSMD11, PSMD12, PSMD13, PSMD14, PSMD2, PSMD3, PSMD4, PSMD5, PSMD6, PSMD7, PSMD8, PSMD9, PSME1, PSME2, PSME3, PSME4, PSMF1, PSTPIP1, PTGER1, PTGER2, PTGER3, PTGER4, PTGFR, PTGIR, PTGS1, PTGS2, PTK2B, PTPN6, PTPRC, PXK, PYCARD, PYDC1, RAB10, RAB27A, RAB32, RAB33A, RAB34, RAB35, RAB3B, RAB3C, RAB4A, RAB5B, RAB6A, RAB7A, RAB8B, RACGAP1, RARRES2, RASGRP1, RBM14, RBMS3, REG3A, REG3G, REL, RELB, RFTN1, RIGI, RILP, RIOK3, RIPK1, RIPK2, RIPK3, RNF39, ROMO1, RPL30, RPL39, RPS19, RPS6KA4, RPS6KA5, RSAD2, S100A12, S100A14, S100A7, S100A8, S100A9, S100B, S1PR3, SAMHD1, SAR1B, SARM1, SCN9A, SCNN1B, SCYL1, SCYL3, SDHAF4, SEC13, SEC14L1, SEC22B, SEC23A, SEC24A, SEC24B, SEC24C, SEC24D, SEC31A, SEH1L, SEMA7A, SEMG1, SEMG2, SERINC3, SERINC5, SERPINA1, SERPINA3, SERPINC1, SERPINE1, SERPINF2, SERPING1, SETD2, SFTPD, SGMS1, SH2D1A, SH2D1B, SH3GL2, SIGIRR, SIGLEC1, SIGLEC10, SIGLEC14, SIGLEC15, SIRPB1, SIRT2, SLA, SLAMF1, SLAMF6, SLAMF7, SLAMF8, SLC11A1, SLC15A2, SLC15A3, SLC15A4, SLC1A1, SMPDL3B, SNAP23, SPHK1, SPN, SPON2, SPTBN2, SRC, SRPK1, SRPK2, SSC5D, STAB1, STAB2, STAT1, STAT2, STAT3, STAT4, STAT6, STATH, STMP1, STYK1, SUSD4, SYK, TACR1, TAP1, TAP2, TAPBP, TARM1, TBKBP1, TBXA2R, TCIRG1, TGFB1, THBS1, THEMIS2, TIAL1, TICAM1, TICAM2, TIPE2, TIRAP, TLR10, TMEM106A, TMIGD3, TNF, TNFRSF14, TNFRSF1A, TNFRSF1B, TNFRSF4, TNFSF4, TNFSF8, TNIP1, TNIP2, TNIP3, TOLLIP, TPSAB1, TPST1, TRAF3, TRAF3IP2, TRAF6, TRAT1, TREM1, TREM2, TRIL, TRIM10, TRIM11, TRIM13, TRIM14, TRIM15, TRIM17, TRIM21, TRIM22, TRIM23, TRIM25, TRIM26, TRIM27, TRIM28, TRIM29, TRIM31, TRIM32, TRIM34, TRIM35, TRIM38, TRIM39, TRIM4, TRIM40, TRIM43, TRIM48, TRIM49, TRIM49D1, TRIM5, TRIM51, TRIM51G, TRIM52, TRIM56, TRIM58, TRIM59, TRIM6, TRIM60, TRIM61, TRIM62, TRIM64, TRIM68, TRIM75, TRIM77, TRIM8, TRIML1, TRIML2, TRPV1, TSPAN2, TTC4, TUBB, TUSC2, TYROBP, UCN, UGT1A1, ULBP1, ULBP2, ULBP3, UMOD, UNC13D, UNC93B1, VAMP3, VAMP8, VCAM1, VDAC1, VEZF1, VGF, VNN1, VSIG4, WAS, WDFY4, WFDC10A, WFDC10B, WFDC11, WFDC12, WFDC13, WFDC2, WFDC3, WFDC5, WFDC9, WRNIP1, XCL1, XCL2, XCR1, XRCC5, XRCC6, YES1, YTHDF2, ZAP70, ZBP1, ZBTB1, ZC3HAV1, ZCCHC3, ZDHHC1, ZDHHC11, ZG16, ZMYND11, ZNF148, ZNF175
